Paper: PMC11830520
Gene lists read by software from the paper's tables and supplementary files (Rummagene). Names were converted to human gene symbols, whatever the organism studied; row order is not kept.

Column: v1.xml-Table_2-Molecule
Genes (12): CCL2, TNFSF12, CD40LG, TNFRSF1B, MIF, LIF, IL18, HGF, KITLG, CCL8, IL7, CXCL5
